Paper: PMC8702862
Source: Rummagene, which extracts columns of genes from supplementary tables. Genes are given as human symbols even where the study used another organism, and not in the table's order.

Column: Table_2.xlsx-2055_targets-Gene
Caption: 1198 differentially expressed genes were detected in models 1, 2 and 3, respectively ( **Table S2**)  Click here for additional data file
Genes (1819): PRDX1 TRIM22 NLGN4Y RAB31 HORMAD1 IL12B CPNE2 COL1A1 PTAFR BHLHE40 DOK3 PRXL2B MBOAT2 RBM47 HLA-DQB1 RASAL2 ANKRD33B LRRK2 RIGI TM4SF19 N4BP3 DUSP3 HSPA1A INAFM2 NCF2 PTPRS MFAP3L DUSP5 OLIG1 CDH23 PDE4A ADAMTSL4 PIM1 ETV3 EBF1 SPATS2L PPP1R14B DMD HIF1A S100A12 SPTSSA IER5L NPL FAR1 IL9R NEFH A2M HAUS4 SLC2A8 IRS1 PITPNM2 TVP23A TNFRSF25 UPP1 MMP19 SDC2 REC8 TNFRSF12A SYNJ2 TM6SF1 ARRDC4 CES1 CA2 ZFYVE16 MEX3B CCDC112 DHRS9 AQP9 SRGAP3 GIPC3 FUCA1 ZFHX3 CTSD LAMB3 CAPG ADAMTS14 ADGRE1 FLVCR2 LRRC25 MS4A6A APOL2 CD3D XCL2 RTL8C IGSF6 F3 SULT1B1 SLC24A4 TGM2 EPB41L1 PHLDA1 HERC6 BTBD19 NDST1 TSPAN32 BCL6 CLEC7A BATF3 NRP2 ANXA5 FSCN1 HLA-DMA NIPAL1 TRIM2 LIN7A WNK2 AP1S2 ACTN1 GRAMD4 PPP2R3A KCNE3 PIK3R5 VEGFA IRF8 RTL5 C5AR2 PANX2 ITSN1 CIMAP1B NCAM1 CLIP2 MAP1A PLTP SLC17A9 MRC2 BICDL1 ERI2 SIGLEC7 CBFA2T3 COLEC12 IFI44L CRLF2 LIF IFIH1 CSF1R CSTA SOAT1 DEPTOR TCAF2 CXCL8 LPAR1 SOD2 RNF135 PSEN2 TRAFD1 PIR LPL ARHGAP18 EHD4 OPLAH RDX IFIT1 SLC41A2 HAVCR2 DNAJC6 MYRF SLC39A8 C5AR1 RORB SLC16A3 CDC42BPB SERPINB9 IL1RN GADD45GIP1 GOT1 XYLT1 AVPI1 LRRC32 NANP SPINT1 CEP112 FILIP1L CST3 DGAT2 ENC1 GPX4 FAIM TUBA1C EMILIN2 TMEM164 C13orf46 F2RL2 TYMS SPRED1 PHLDB1 PAPLN CCND1 ZNF257 PKM CCR2 JADE3 CACNA1A OAZ2 ADGRG3 ZNF467 KCP NCEH1 GPR27 ARSG SLC46A1 HMG20B ISG20 HBB ASAH1 PLSCR1 NIBAN2 ACP2 ARHGAP6 CEP15 SHB TFEC SMARCD3 PIK3C2B OAS1 PVR NR4A3 CHST15 APOL1 TMTC1 DST P2RX5 CD19 DAPP1 RADIL SPACA6 LYL1 TLE1 SLC1A4 SMPDL3A THEMIS2 CYREN YIF1B MGST1 PLAU BRI3 SLC22A4 WNT5B RASGRP4 OSCAR RAP1GAP2 RGL1 CACNA2D2 NRP1 MRC1 RP2 MX2 VNN1 C19orf38 NFIA GNB4 APOO FBP1 ARVCF GCSAML PDLIM7 TMEM176B EPS8 ZBTB32 SDC3 CNN3 ANXA4 SPARC LRMDA TP53INP2 C11orf21 MS4A1 BCL2A1 SYK IFITM3 PSTPIP2 APOL6 LTBP2 TLR3 HAAO RNF13 CMKLR1 SOX5 APOBR RPP25 MTCL1 CCR7 PYGL WLS GSR ATF3 KREMEN1 NLRC4 PPARGC1B PNPO LDLRAD3 DAAM1 IL18BP CD38 SULT1A1 NCF4 RIPOR3 SMIM3 PLIN3 CCDC170 TNS3 TMEM176A PIK3IP1 ITGA2B SIGLEC14 MNMIP1 RCBTB2 MAP3K20 HDHD5 RTN4RL2 METTL1 TMEM51 CD300A FCER1G GPC2 PLXNA4 STEAP3 CPED1 KCTD3 RAB33A HSD11B1 BACE1 FGR GATA2 TNFRSF21 TMEM120A NECTIN1 LMTK1 SEMA4A SLC2A6 PARM1 GCLC INSR KCNMA1 ZCCHC18 TRIM21 GZMK NOD2 SHTN1 SARDH MPP1 GAS2L1 IMPA2 MICALL2 FOXRED2 ITGB2 ZNF704 PROB1 SH3BGRL3 CENPE RASGRP3 PTGR1 NQO1 FCRL3 TOR4A BIRC3 TNC NHSL1 TBC1D2 VNN2 SIL1 TASL CRYL1 PTPRO IRF4 GRN CNTLN FLT3LG FBXO6 ATF5 CXCL1 PHACTR1 UBE2D1 ZNF703 SOCS6 EID3 SECTM1 ARRB1 ACOT13 MRPL15 PTGDR CLDN7 GPA33 HELZ2 INF2 IFNGR2 NDFIP2 GNA11 MARCHF1 ME1 EGR3 STAT1 TMEM38B VAT1 FGD4 BMP2K TNFSF14 SH3BP1 SOX4 GNG5 FPR1 QKI DUSP6 SHF FGD2 ATP6AP2 TRIM47 ITGA1 MAML3 CAPZA2 ARHGAP31 CSRNP1 CHI3L1 HLA-DRB1 CAMSAP2 SCARB2 FLT3 NCKAP5L SPSB1 IRF9 TGFA CYBB ATP6V1A COL6A3 SLC4A8 NOTCH3 LDLR OSBPL1A CHI3L2 PTGIR CCR1 MPEG1 CYBRD1 RHOU TLR7 GEM TSPAN15 SNCA HAVCR1 PLXDC1 FZD2 TIMP1 CD300LB MAP3K13 MRPL12 S100A8 NBL1 TPST1 CD83 IL17RB RHOQ MAPK11 FAM124A PARP14 POR ALDH3B1 RAB32 ADM2 PLEKHO2 C22orf42 NREP PTPRE SIAH3 YPEL4 IRAK2 EPAS1 SPRED2 NINJ1 IL15 SLC2A9 MARCHF3 RTP4 HSD3B7 C2 EPOP DEGS2 LGALS2 DDR1 CYB561A3 KRT72 CD163 GPR162 CLEC5A ZNF784 NCR3 TMEM255A ACSM3 HRH2 ABCD1 STX11 OPN3 TSPAN13 CD300C SLC16A6 FAAH2 EFL1 RASL10A SUSD1 KCNK12 CXCL3 CLDN12 CLCN5 OTULINL RRM2 ACTA2 RAB13 DNASE2 S100A9 C1orf122 GRINA NDRG2 ATP6V0A1 STARD8 DDX60L KCNMB1 ALCAM IGFBP7 SLCO5A1 SLC6A9 PAWR PDGFA LPP TRIB1 BLVRB SLCO3A1 SMAD1 ARHGEF11 CD4 MGST2 PFKFB3 CDC42EP1 TREM1 OAF RAB7B SIGLEC10 RAPH1 BST1 HDC GAS2L3 FUOM HOMER1 ACVRL1 FCRL1 LMNA ALDH1A2 CRIM1 LONRF2 OGFRL1 ST8SIA6 SLC16A5 TXNRD1 S1PR3 CD180 CYP2S1 ESPL1 CLEC6A TLR8 NUAK1 MOV10 LRFN2 HIP1 CD36 ARMCX1 MICAL2 SERPINA1 SIRPB1 GPC4 TFPI FBLN7 TTYH2 PLPP3 CLIC2 ACOT11 TNFSF15 AREG HCN3 PLXNB2 ITGB8 EMILIN1 STXBP1 DOCK4 PPIF CLEC12A HDAC9 MAPK13 LGALS3 CHIT1 PKIG UBE2E2 PTGS2 DAPK1 GNS DOCK1 GREM1 UNC13B JDP2 SIGLEC9 HFE HCST ICAM5 ERAP2 IL3RA PDZD2 PFKFB4 OLR1 JAKMIP2 SRD5A3 CCT6B SCG5 TNFAIP2 DCSTAMP MSC ETV3L CAMKK1 IGF2BP2 OCRL CMTM6 GCA GRB2 HTR7 PDGFC NEK6 SASH1 RNASE6 CX3CR1 RIN2 CCL4L2 NPTX1 ABHD12 GCNT2 H3C8 PARP3 MXRA7 LILRA2 HDGF HLA-DOB FCER2 ATP13A3 MEFV PSMB9 WDR17 NMUR1 NME8 CD86 HPCAL1 HLF KANK2 KCNF1 TXLNB PARVB ATG7 GJB2 IPMK CD74 FAM111B PLBD2 CLEC4A RAB3D COTL1 CSF3R ZBTB47 PLXNC1 ARHGAP20 VSIR TBC1D30 CCL3L3 TMEM138 AK5 CPNE7 FADS1 PMFBP1 OSM FCRL2 FSD1L ITGAX FCGR2C TCL1A WNT5A TLR10 ADGRB1 CENPV FTL SNX2 UBASH3B RAB38 SDSL PLB1 ARPIN CCNYL1 CMPK2 TYMP APBA1 DUSP1 GCH1 PDE2A SCPEP1 HCK SERPINE1 LILRA6 FCAR PRKAR2B GPR84 JAG1 IL12RB2 SLC27A1 NANOS1 OSBPL5 DPYSL3 IFI44 TMEM121B NAGA ALOX5 IL23A FTH1 NT5C3A FCGR2B DENND5B TNFSF13B SGPP2 ST14 GLA TIMP2 FBN1 LACC1 F2RL1 GBP2 CD274 ATP1B2 GAB1 TMEM86A CLIC4 TUBA1B SERPINI1 OCIAD2 APOBEC3F KYNU A4GALT TALDO1 PRICKLE1 MB21D2 P2RY2 NKD1 PCTP CUEDC1 RNF217 CCN2 EBI3 GBP5 CD63 AHR GSN CD209 GPR68 TNFSF9 CHST2 ACP3 CD68 KLHDC7B GPX1 RGS18 BCAT1 LAMC1 QPCT ASAP1 PLAAT4 GM2A SPI1 TBC1D16 PDCD1LG2 STAB1 TMT1A IL1R2 HLA-DQA1 LRP1 HAMP SMCO4 CMTM8 GLIS3 COXFA4L3 SLC49A3 RAB20 CDCP1 ALOX15B NAGK KIAA0930 RASSF4 MSRA PTGFRN DSC2 NEDD4L DENND6B PPM1F PPM1H GOLIM4 SYNPO PCDH1 TTC23 MGAT5B CPNE8 RRAS ARMC9 ATP6V1B2 TSPAN4 CDKN1A TRPM2 ENTPD7 SPTBN5 CACNA2D4 CAMK1 KLHDC8B TRIM69 ZNF608 CRTAM PADI2 NFXL1 CNTNAP1 TNS1 GCNT1 LOXL2 MGLL LPCAT2 AKR1A1 HEBP1 CYP27B1 FCGR2A ST8SIA1 G0S2 HMOX1 ST3GAL6 AGTRAP CDK5R1 GASK1B CYP24A1 MCTP1 C2CD2 FGFBP2 FAT4 FAH KCNJ2 CCL1 ABCC1 JUP PDE4B SGMS2 SLC31A1 SOCS1 TIPE2 KCNK13 PTK2 ARHGAP22 PAQR5 ITIH1 RAPGEF3 PDGFB PSD3 IRF7 EMP1 FN1 ITGAM FOXP3 SLFN12L CR1 UACA KCTD12 CTIF OASL SDCBP ASB13 ACP5 TPCN1 CTSH SLC1A3 TMEM106A IL1RAP LAIR1 PLXND1 PALD1 PAPSS1 RASD1 VIM C1orf162 PMAIP1 MSR1 ELL2 MCOLN2 RIPK2 MCOLN1 MMD DRAM1 CXCR6 RHBDD2 ALDH1A1 LGALS9 CXCR2 MTCL2 SIX5 MFSD1 IL18 PIP4P2 SH3BP5 DOT1L NIBAN1 ZBP1 CEP295NL SLC12A7 TRAF4 SLC1A5 SYNGR1 KCNC3 SLC9A9 MILR1 RASAL1 CPQ PHF11 B3GNT5 ALDH2 CCRL2 ACTB SPIRE1 TAP1 LRRK1 CISH PLBD1 EVI5 ALOX5AP RTN1 ADAM19 BAHCC1 ZBTB46 CYSLTR1 MCEMP1 CALM2 HPSE RHOC RGS1 CALCRL EPSTI1 RAI14 SNX30 PMEPA1 CHCHD10 KLF4 NKG7 RAB19 HOMER3 TIFAB MERTK PODN COL23A1 ELOVL6 WDFY3 PRSS23 MITF POU3F1 SLCO4A1 PSAP MLC1 LPAR6 LGALS3BP CXCL16 ACVR1B TRANK1 ARHGEF10L ISG15 EPHA1 PAX5 TNFRSF9 PCSK6 SULF2 SIPA1L2 CIITA ZBED3 LAMB2 DOCK3 ADI1 PPP1R16B SEMA3C IFIT3 KCTD15 TMSB10 MX1 ECT2 CSTB STON2 TMEM170B TRIQK ANPEP IL1A PRR11 CREBL2 TIMP3 MCOLN3 MN1 CYP1B1 TAP2 LMO2 HSPB1 PID1 SLC1A2 LIMS1 SLC22A23 ITGAE RUSC2 ASAH2B LIPA NCOA4 PEAK3 VSTM4 CTTNBP2 METTL21A PLOD1 UBE2S DMWD PRAM1 BMAL2 SCD LGALS1 MANBA L1CAM HMGN5 KIF13A GAB2 PRKCD GREM2 NR1H3 COL8A2 IL4I1 TXN NUDT1 DKK3 TTYH3 IQSEC2 MMP25 MAFF PLXDC2 GLT1D1 ESR2 IFITM1 RGS16 TNIP3 SH3RF1 MFSD2A VCAN ADGRE2 CTSL MOB3B BEST1 FCHO2 DHX58 TESC SOCS2 MS4A14 IRAK3 NAV1 C5 DHCR24 EHF FCGRT ACVR2A PPT1 SPRY1 PLD4 MS4A7 TRIP10 COL19A1 SLC27A3 KLF2 PLEKHG3 KIFC3 CTSS RFX2 HCAR2 FRRS1 DUSP10 UBTD2 COMT ZNF366 SSTR3 FAS DPEP2 HOMER2 DAGLA KCNH3 DRC2 PPFIBP1 NXPH4 ZNF185 SLC38A6 TMEM150B TNFSF4 MYBL2 PRXL2C SH3BGRL TYROBP LAG3 RAB39A TKT H2BC3 VASP PCDH9 HK2 ZEB2 TUBB4A GRAMD1C CD1C DDX60 XRN1 MTHFD1L CORO1C EIF2AK2 MYO1B NID2 ITGAV HEATR5A GSAP KCNQ1 CNR1 NFKBIE ASAP2 NAIP MREG PARP9 CKB CD300LF RIN1 CEBPB SPINK1 ABCB4 NLN RSAD2 ACE ADAP2 MAFB FPR2 MKNK1 SLC31A2 SLC48A1 CLEC4E IFI30 PAPSS2 MOB1B EPB41L3 AGPAT4 HLA-DPA1 VMO1 IL6 HEXB EOMES APOBEC3G ZYX RPS6KA2 NUB1 LILRB4 SAMD9 TFRC FSD1 IL17RA FAM171A1 LRRC61 TNFSF10 TTC28 GSDME SRC XYLB HAPLN3 RTN3 PEA15 SPR GPR35 SERPINF1 PLIN2 ARHGEF17 GNAI2 IRF1 SORD SPRY2 SLC2A5 ARHGAP10 SNX24 RAP2B IDO1 RNF19B THBD STRIP2 PCDHGC3 MTHFD2 MKI67 FZD1 AGAP3 WDR31 RASSF8 HTRA1 TUBB6 P2RY6 SCN1B FPR3 IL1R1 MYO15B PTPRF ZBED1 GADD45A FES TP53I3 AGRN PILRA AHRR AIF1 ATG4C CTTNBP2NL GK EGR1 ZNF697 ALS2CL OCSTAMP UGT8 INHBA IL15RA CXCR1 COLGALT1 ADAM9 ADAMTS7 KCNN4 CPAMD8 CSF2RA RMI1 PARP12 CTNNA1 GPNMB IL2RA SLC8A1 FERMT3 MT2A FAM167A ARAP3 EVC EEPD1 PGAP1 SLC27A2 GP1BA ECE1 LTA SLC43A2 TBXAS1 NAV2 LGR6 MARCKSL1 RGCC BMP6 CCSER1 MAP1LC3A SEMA3A IDH1 TSHZ3 AFF2 TFB2M AK8 LACTB USP35 HNMT CEACAM19 TSPAN33 CD302 CCDC149 PLAUR TCEAL4 KIR2DS4 IER3 HLX MAP3K8 WDR81 CTSZ P2RX1 LGMN CARMIL3 SYNPO2 GPX3 RASA4 CD9 BLVRA IFI6 ADGRE3 TMEM45B IMPDH1 SERPINB2 PXN EMP3 RAB37 PNKD LAP3 ST18 HSPA1B FNIP2 RNF130 MYO7A XCL1 ADA PYCARD SAMD10 FOSL2 PNPLA1 CYFIP1 PTPN6 HERC5 WNT10A GAPT NPR1 SLC11A1 PPBP TGFBI FOS NFKB2 SEMA7A USP18 ABL2 ARHGEF40 SIRPB2 LDLRAD4 CEBPA RNF213 KLF7 CIRSR GTF2IRD1 RIMS3 CCDC88A NFE2L3 S100A6 MFSD12 APOBEC3D ADM S100A11 DTNA PDPN ASPH NFIX OAS2 RSPH3 CARD9 SETD9 TLR4 NLRC5 NID1 CLMB BASP1 CLIC5 STAT2 TTC7B HSD17B12 CORO1B C1QB SOCS3 CD93 ABCA1 TMEM132A SEPTIN10 HSPA2 VENTX PPM1N ADAMDEC1 IFI35 YBX3 GPR141 FPGT TEC SCARF1 SGPL1 HLA-DQA2 ERFL SLC30A1 CPNE5 MMP14 CD82 DLG4 CCL4 CD81 GSTP1 TMEM178B SAMD9L TMEM144 G6PD RXRA FAR2 OPHN1 WARS1 GLUL SCN9A P2RY14 APLP2 AMZ1 FCRLA CBLN3 SLC7A5 PLA2G4C SMAD6 ANKRD1 STAG3 ZNF710 ERBB3 UBXN11 ABCC3 CDA CFP PIK3R6 CXCL2 SLC7A8 ITPRIPL2 CD33 CTTN BACC1 KLF10 HYAL2 THBS1 TNFRSF18 PLXNA1 PRRG4 MT1F TNFRSF13B RRAGD CD109 SNX8 CTLA4 ELOVL7 CARD6 LYN BCAR3 LILRB1 TNFAIP3 SH3PXD2B DHRS4 DTWD2 PTMS CHST10 ABCG1 P2RX7 TNFSF12 ATP6V1C1 RAPGEF5 GRK3 LILRA1 NR6A1 CTBP2 ZC3H12C SELENOP CACNA1D AIM2 SEMA6B HOPX TSPAN3 CREB5 CD80 CD69 ENPP2 DNAH8 CHN2 CTSW ZNF385A FGL2 SRGN ETS2 CEMIP PDGFRB RCN3 ARL11 TMEM140 IRF5 RTN2 EFNA5 GPR157 SLC37A2 EGR2 AKR1C1 PSME2 ATP8B4 SOWAHC NCF1 LRP12 NLRP3 RENBP CLDND2 ADGRG1 SPON1 STK32C DOK2 FRMD4B MYO1E GBP6 GPAT3 CSF1 GPR15 SDC4 TMEM200A SLC39A11 ADAM28 PLA2G4A LILRB3 TK2 DERL3 SKAP2 SLC25A24 KIAA1671 PAK1 GBP7 MSANTD3 IL18RAP SRA1 MET NMI BAIAP2 MAN2B1 MAS1 SH3BP4 SLC15A3 TRIM25 CDHR1 AK4 SH3TC1 DSE PRCP LTBR LST1 WNT7A HLA-DRB5 SERPINB8 BAALC COL18A1 TRPM4 SERINC2 MBOAT7 LAD1 NHSL3 CRABP2 TRIP6 PTGS1 MNDA GSTM3 SP110 POU2F2 FZD5 ASB2 WDR91 LYZ TRIM14 RNF207 MAMLD1 DCLRE1B GAL3ST4 DPYSL2 RELB GAA SLC12A8 BCL3 HTRA4 WNT2B PLD1 NRROS LOXHD1 FFAR2 PALLD CD40 LY86 CXCL5 ACSL1 NMB MPO FRMD4A DCUN1D3 GNA15 CTNND1 FLT1 ITGA7 SLC29A3 PTGER2 ITGB5 MMP1 ANXA2 JAK2 FCN1 CD14 ENTHD1 H1-0 MYCL COL7A1 ETV7 CDC42EP2 ICAM1 ZNRF1 SLC43A3 FLRT2 CALHM2 RAP1GAP PGD SAMD4A DIAPH2 IFIT2 AKAP12 CXCR4 CYP27A1 TSPO PAQR4 F13A1 KLF11 STX3 PAX8 PLEKHA7 CLDN23 IL13RA1 MMP7 BHLHE41 DOLPP1 FGD6 XAF1 IL33R FAM20C TAL1 CD101 RASGRF1 NFAM1 LAMP2 CRACD IGSF3 NT5DC2 DMXL2 SPP1 PLEKHM3 HLA-DMB SDF2L1 TLR2 CCL3 NSMF TNFAIP6 FHL3 EPHX1 SNX9 GBP4 NRIP3 RNF144B KCNE1 GBP1 PLA2G7 C3 SLAMF7 NRCAM IFNGR1 ITPR2 COL6A1 CCL22 LILRB2 DPP4 ASCL2 JCHAIN HBEGF SLC7A11 LAMP3 NECTIN2 LOXL3 SIRPA CRYBG3 IL17RC OSGIN1 CMTR1 CASS4 SAT1 VDR FUCA2 SLC7A7 PMP22 CLMN LSP1 PPARG CSF2RB MARCKS TBC1D12 PKIA DLL1 UBE2L6 MELTF ZC3H12D ZNF804A SLC36A1 RGS12 NCR3LG1 CYRIA BLNK ETV5 SP140 MYOF CD276 SACK1G PPP1R26 AGAP1 ABTB2 FAM114A1 TNFRSF4 ITGB3 CTNNBIP1 HSD17B4 CD300E ASMTL LRRC2 LY6E DAB2 NECAB3 CENPF NCS1 PARP10 VASH1 HLA-DPB1 DTX3L SGK1 EDN1 TPMT AGPAT2 UPB1 PLD3 DYSF HMGA1 DTL SLCO2B1 CNKSR3 EPHB1 TMEM158 PXDC1 RFX8 MARVELD1 SESTD1 ADA2 SLC67A1 HCAR3 GPM6A SH3BP2 NXT2 KMO RNF181 APOBEC3H TSPAN18 HK3 CPM ARSB CREG1 FAM151B SLC25A19 ADGRD1 IFIT5 ZMYND15 CTNNAL1 DPF3 GADD45G GNAQ GBP3 CRISPLD2 TNF DISC1 IFNG ZNF516 PTX3 ID2 SYT17 CDH1 FZD7 FCGBP PIM2 CTSB ENG CLEC4D S1PR2 DNAJB5 MRAS C3AR1 PARP11 PLK2 DOCK5 IL1B FEZ1 CPPED1 LTA4H SORBS1 CCL24 ALAS1 ST6GALNAC1 SMAGP ASRGL1 PLA2G15 HLA-DQB2 FOSL1 DUSP4 OAS3 CACNA1C GATM LHFPL2 HLA-DRA DTX4 STAP1 PPP1R15A S100A4 EREG CALR SPHK1 TLR5 TRIM36 BCL11A SLAMF8 PC UGGT2 LY96 ALPK1 NPC2 REPS2 NAMPT MMP9 P2RY1 OSGIN2 PECAM1 GAS7 CCL2 LYSET UNC93B1 ADTRP TOP2A CDKN2B SORT1 ANKRD50

Column: Table_2.xlsx-2055_targets-Ensembl_gene_id
Caption: 1198 differentially expressed genes were detected in models 1, 2 and 3, respectively ( **Table S2**)  Click here for additional data file
Genes (1816): MARCHF1 CXCR6 IGF2BP2 NCR3 TNFRSF25 ATP6AP2 LAG3 SIAH3 CMTM8 ZMYND15 KLF11 SMCO4 GAS2L3 GRN GNB4 APOL6 RP2 FCGBP C2 MAP3K8 SDSL TFRC HSD17B12 NFXL1 SIX5 TXN RNF181 FGD2 SECTM1 LILRA6 SH3BGRL OAZ2 LMNA PRCP ERAP2 PAX5 QKI SRGAP3 CDC42BPB TRIB1 PFKFB3 SLC12A8 SCARF1 SCARB2 IL18BP CDK5R1 NIBAN2 PLD4 ZNF366 HPCAL1 PEAK3 ALS2CL FAM151B USP35 LRRC32 PILRA GCLC OASL FCGR2B DPF3 IFIT1 ZC3H12D RXRA TKT FTH1 TOR4A GAS2L1 DOK3 B3GNT5 CRACD HMGA1 FAT4 GSN LPAR6 MICALL2 KCNMB1 GBP1 ELOVL7 GREM2 OPLAH ATP6V1B2 KYNU HDC ARRB1 SLC16A3 REC8 GLA CYFIP1 C1orf122 ANPEP ATP6V1C1 FPR2 F3 SLC39A8 TFPI ZC3H12C HCST EFNA5 S100A9 APOBR NREP CCR1 AHRR IL18RAP GSR CPNE2 GAL3ST4 HTRA1 MTCL1 PCDHGC3 ETV7 HAPLN3 FZD5 ENC1 ZNF704 GSTM3 IFIT2 RAP1GAP2 FLT3 CD276 TIMP3 RAB20 MARCKS PLXDC2 KANK2 CNKSR3 TMEM170B SPRED1 MYO1B RTN1 TFB2M SETD9 PID1 ADGRG3 CLDND2 SLC17A9 TNS1 ZBTB46 ITGAE DCSTAMP BMP2K SLC16A5 ACSL1 NKD1 ADA ATP13A3 DRAM1 DGAT2 GATM FCGRT HLA-DRA SOCS6 EMP3 PLXNA4 RAPGEF3 PTGIR CIITA TLR7 GPA33 GCH1 RUSC2 GAB1 IL17RB FES VENTX VNN2 ETV3 CD209 LYN ABCD1 ZBED1 MAFB CLEC7A RFX2 FEZ1 COLGALT1 BMAL2 PPP1R15A CCND1 BCL6 CD68 EEPD1 FPR1 HELZ2 PDPN IL4I1 N4BP3 FAM124A IRF9 GPX3 CLIC5 SLC7A7 GEM EVI5 EPSTI1 EGR2 SYK FAH CXCR4 SOX5 LMO2 NLRC4 EPHX1 MGST2 ACVR1B COL23A1 PLIN2 MS4A1 DDX60 EPB41L1 UBE2S NRP2 H2BC3 ATP6V1A YBX3 GPNMB ST8SIA6 AHR CPM MANBA SAMD9L KCNMA1 PGAP1 BICDL1 ETV5 IRF1 KIR2DS4 MXRA7 ADGRE2 NLRC5 HOMER3 MELTF CCL22 PDGFC GPR27 PARP9 RTL8C IMPDH1 DMWD SGK1 COMT NRP1 FLVCR2 CMPK2 NRROS GNS ASAH1 PLSCR1 TNFSF12 AK8 SCG5 SLC46A1 TSPAN13 STAT1 TTYH3 TRIM69 ALCAM CTNNAL1 KIFC3 BST1 C3 DAPP1 CIRSR UNC93B1 FCRL2 ITGB8 PRKAR2B SH3BGRL3 OSBPL1A FCAR GOT1 CSF1R TTC28 LPL DCUN1D3 MARCHF3 CPED1 CD163 IL1B MMP19 ASMTL UBTD2 NAGA WNT10A KCNK13 TLR10 COL8A2 ARVCF MX2 CTSB EREG EHF SLC6A9 TNC ADGRD1 IFNGR2 AREG TNFSF4 P2RY14 TNS3 DOK2 MYOF CD69 PTGS1 CBFA2T3 CORO1C PRSS23 MB21D2 DNAJC6 HLF PPP1R16B ACVR2A COL1A1 PSD3 MS4A7 IL17RC UBE2D1 OSM ZCCHC18 VNN1 SDC2 SERPINB2 SMIM3 SNX2 PIK3R6 CCT6B COL18A1 FTL NFKBIE NOTCH3 CEP15 TMEM158 UNC13B CEP112 RAP2B PLPP3 THEMIS2 OLIG1 CD300LB LACTB FADS1 LGALS1 JAK2 SNX9 RAI14 PARP3 KCNC3 SIL1 HOMER1 GREM1 HLA-DQA1 PTGER2 CLCN5 MAPK11 C5AR2 AGAP1 CCNYL1 FN1 HSD17B4 IFITM3 MSANTD3 CRIM1 INSR HEATR5A CACNA2D4 IRS1 ACE NCS1 PLEKHM3 GPR15 SNX8 UGGT2 IL13RA1 ABCG1 GADD45G PLBD1 PLEKHA7 TRANK1 CYB561A3 CYRIA PRXL2C GBP3 DTL PTPRS OAS1 MLC1 TYMP CRYL1 POU3F1 SLC25A19 BCAT1 NCAM1 RAB7B CCL3L3 FNIP2 SLC38A6 RRAGD CAPZA2 MYRF GLUL PLD1 GSAP TNFRSF18 LRP12 KLF2 MILR1 LY96 CISH NUDT1 PARP14 RHOU RCN3 PTPN6 ATP1B2 CNN3 SCPEP1 RGS18 FAIM SPARC ATF3 LTA LGALS3BP SPON1 NLRP3 ADAMTS7 CES1 IFI35 CTNNBIP1 PLAUR TRIP10 SLC16A6 DUSP3 GPR84 CPNE8 S100A4 HLA-DQB2 SDC4 APOL2 SLC1A5 PLXDC1 SLC25A24 MMP1 NCKAP5L CD300C EGR1 CYP2S1 ZBTB32 LIPA FOS PROB1 ARL11 KCNE1 NID1 HAAO PDLIM7 GCNT2 PARP12 TMEM38B LRP1 CENPF PPM1F SIGLEC10 EHD4 DEGS2 SGPP2 PDCD1LG2 ADM2 DENND6B SEMA4A MCOLN1 VMO1 RAB19 IL1R2 NKG7 SDC3 MFSD12 IL17RA ELL2 ENTHD1 SHF IGSF3 MPO CLMN TLR2 NQO1 COLEC12 SSTR3 ALOX5AP ME1 HOMER2 HNMT CACNA1A APOBEC3D TRPM4 G6PD AQP9 PTMS NFAM1 SYNGR1 ABL2 KCNQ1 FCGR2A TIMP1 IL23A GBP6 CNTNAP1 SLC27A1 C22orf42 YIF1B JAKMIP2 TNFRSF13B CD14 METTL21A ARHGAP22 P2RY6 CRTAM PLXND1 F13A1 INHBA NR4A3 HLA-DMB ZNRF1 EPB41L3 TREM1 ICAM1 KLHDC7B TTC7B RNF130 G0S2 FBN1 PKM NCOA4 DOCK1 GPR162 CENPE CRABP2 LHFPL2 FHL3 ATG7 CD300E SARDH ZFHX3 RAPGEF5 SEMA7A PVR CCDC149 KCNH3 TRIM36 STON2 IL15 SPATS2L GPR141 PLD3 PLOD1 LTBR ABTB2 TMEM121B CALHM2 MAP3K13 CXCL5 SLC15A3 APLP2 BASP1 TGFBI SERPINB8 SLC37A2 CACNA1D MICAL2 ADAP2 CHCHD10 PDGFB SPRED2 UGT8 CDH1 MRAS HDHD5 MN1 FFAR2 P2RY2 ZYX FOSL2 ALOX5 TMEM150B CYP27B1 TNF CD274 KLHDC8B SRA1 DHX58 EMILIN2 PPT1 NMB PDE4A SEMA6B IER5L SORT1 STXBP1 CCN2 TRAF4 NME8 ST8SIA1 CDKN2B TNFRSF9 C3AR1 CD93 SERPINB9 TXLNB ABCC1 HLA-DRB1 KLF10 TVP23A AGPAT4 CEBPB FRMD4A ZNF467 C13orf46 PDE2A CNTLN HAVCR2 CAMKK1 DUSP4 PSMB9 SERPINA1 IL9R TSPAN32 CALM2 INAFM2 CALCRL SH3BP4 WNK2 LYSET ACP5 PIP4P2 FZD1 SLC36A1 TSPAN18 C1QB AGAP3 MMP25 IL33R GRB2 RIN1 ALOX15B ST14 NRCAM PARVB HRH2 LRRC61 RAB31 LAMB2 RASSF8 CTTNBP2NL CEP295NL TPST1 SLC39A11 TSHZ3 EFL1 ABHD12 KCTD12 CD19 TTYH2 MGST1 SDCBP PPARG ESR2 HYAL2 CSF2RB CTSW ADA2 CNR1 RHOQ THBD H3C8 TMEM51 S1PR2 CD86 FCRLA BAALC PPM1H JAG1 HPSE AP1S2 PRDX1 CCL3 LGMN ACP2 HBEGF MSC ARHGEF40 NLN ZBP1 ITPRIPL2 TMT1A IGSF6 HLA-DMA RTL5 DUSP10 KCP SPINK1 RMI1 EVC NHSL1 CASS4 SLC12A7 CD3D KRT72 HEXB HMOX1 ZNF516 LAMC1 RBM47 NMUR1 DOCK4 SH3BP1 MTCL2 TESC SYT17 DSC2 LRMDA ALDH3B1 GBP7 TRAFD1 TXNRD1 SLC1A3 PPP2R3A GADD45GIP1 TMEM200A IL6 ALDH1A2 SLC2A8 PSAP PPIF EPHA1 HERC5 WLS WDR81 TCL1A SPRY1 SLC7A11 OAS3 POU2F2 ARSG CD63 HOPX APOO GATA2 SLC1A4 EOMES GK IGFBP7 RGS16 TSPAN3 PTK2 TAL1 FZD7 MBOAT7 GRK3 PHLDB1 VAT1 PLA2G4A VASH1 RENBP RNF19B GPC2 XCL1 TRIM21 TBC1D16 CD4 DISC1 APBA1 TMEM132A IFIH1 PRKCD GPC4 PALD1 ARHGAP20 SIGLEC7 HSPA2 PTGS2 XAF1 SCN1B ZBED3 RDX RNASE6 CLIC4 ACTB FCHO2 KCNF1 BLVRA ABCB4 SH3RF1 SCD DTWD2 RTN3 RIPK2 MSR1 CD300LF ICAM5 NAGK PANX2 GP1BA TRIM47 SLC9A9 CCL4L2 MAN2B1 ALDH2 SLCO3A1 FLRT2 RAB13 NIBAN1 IFNG WNT7A ACTN1 HTR7 TSPAN33 EPOP SH3PXD2B JCHAIN PPBP FAM171A1 AMZ1 RIN2 SLC27A2 NDST1 HSPB1 CLDN7 CYBB PLTP NLGN4Y ASB2 TRPM2 CYREN IL12RB2 TNFRSF21 ETV3L IL3RA CREB5 TMEM86A NEDD4L SUSD1 BIRC3 TLR4 NT5C3A CTSL PMP22 RRAS SPSB1 ST18 OAS2 SULT1A1 CD74 PPFIBP1 CARD9 TNFRSF4 ERI2 SERPINE1 PCDH1 DNASE2 DDX60L RAB32 ACOT11 HEBP1 MCOLN2 MMD ARHGAP31 GNA11 LAMB3 NECTIN1 STRIP2 ASB13 COL6A1 TRIM25 ARHGAP6 KREMEN1 EBF1 PSEN2 PMFBP1 SPRY2 ATP8B4 CYP1B1 TP53INP2 SAMD9 SPINT1 GLT1D1 GM2A GPR157 SPP1 NRIP3 PPP1R14B SRC CSTB JUP NUB1 IFI6 LIMS1 TIMP2 GLIS3 MAP1LC3A PGD DLL1 ARHGAP18 TFEC IFI44L MAP3K20 SLFN12L ASPH INF2 LRRC25 GPR68 TAP2 VIM CRLF2 PYGL NCF2 STK32C FBP1 SOWAHC ANXA4 SPHK1 SH3BP5 EPHB1 MCTP1 CTLA4 LY6E LRFN2 NXT2 ISG20 CXCL8 IFI44 CYP27A1 RNF13 DENND5B CUEDC1 TNFAIP6 NANP CTNNA1 RRM2 ADGRG1 DOLPP1 CCR7 AGRN TEC PLAAT4 ASAP1 MAP1A ITGB5 HCK TUBB4A ITGAV ITGA7 GAS7 LY86 CSRNP1 HIP1 RSAD2 CDC42EP2 CMTR1 PAWR SLC22A23 NPL OGFRL1 CLEC12A SPIRE1 FBXO6 EID3 SMAGP MS4A14 RASAL2 SLC11A1 PAQR5 TM4SF19 PCDH9 RAB3D TALDO1 FCN1 PLXNB2 TLR5 PLIN3 ARSB LOXL3 CALR NCF1 FGR TAP1 MCOLN3 LPP ARHGEF10L HFE CSF3R MRC2 PRICKLE1 STX3 SP140 CHI3L2 CCDC88A LILRB3 CYSLTR1 OTULINL UBE2L6 EMILIN1 DPYSL3 SESTD1 UPP1 HIF1A IRF7 MCEMP1 AGTRAP P2RX1 CLEC4A ECT2 STAP1 VSIR ASRGL1 RGL1 CLDN12 COL7A1 TRIM14 ITSN1 THBS1 LILRA1 UBASH3B BCL11A NMI BMP6 MFSD1 HLA-DQB1 CHST2 DOT1L OSGIN2 RAB38 FRRS1 PHF11 ADM ADAM19 CTNND1 FCER2 PKIG TBC1D12 FAAH2 PARM1 TNFSF10 ARPIN ITPR2 TNFAIP2 SRGN L1CAM LAMP2 F2RL2 ZNF697 ADAMTSL4 PPARGC1B PNKD SMPDL3A PTGDR ITGB2 ADGRE1 ECE1 TSPAN15 IQSEC2 CDKN1A KCTD3 DAGLA MT2A PIM1 A4GALT RASGRF1 NOD2 HLA-DRB5 SULT1B1 HK3 CEACAM19 FOXP3 ATF5 NECAB3 SORD NR6A1 SPTBN5 PDE4B BCL2A1 FAS S100A6 CACNA2D2 GSTP1 CLEC4E HAVCR1 ADTRP RIMS3 XYLB OPHN1 RELB A2M VCAN DYSF CTBP2 EBI3 MS4A6A ALDH1A1 PRRG4 NAMPT BEST1 IL2RA C5 MPEG1 FSD1 TTC23 OSGIN1 RIGI DHRS4 SH3TC1 DNAJB5 TOP2A PMAIP1 CD81 FAR2 GJB2 ARRDC4 RADIL IFITM1 GTF2IRD1 SLC1A2 XRN1 TSPAN4 LDLRAD4 H1-0 SLC4A8 FZD2 LONRF2 OCIAD2 RNF135 ZNF784 LGR6 IMPA2 POR SIRPB1 SIPA1L2 CXCR1 FGD6 TCAF2 IRF5 ACP3 RTN2 PXDC1 LTA4H STEAP3 GASK1B DTX3L PC MNDA PSTPIP2 TMEM120A CST3 RNF217 ITGAM P2RY1 DNAH8 MAFF VEGFA PARP11 TMEM178B TNFSF9 ANXA5 PLA2G7 TMEM106A TUBA1C ASAH2B MNMIP1 CTSZ TRIP6 CXCR2 TMEM138 F2RL1 AKR1C1 LAP3 CCRL2 PIR CBLN3 PHLDA1 PLK2 ARMCX1 SYNJ2 ZNF257 CKB PARP10 HCN3 CHIT1 ID2 RASGRP3 IRAK2 IRAK3 CHI3L1 IL15RA SLCO2B1 AGPAT2 HORMAD1 DEPTOR CORO1B SLC48A1 GIPC3 YPEL4 MBOAT2 ERBB3 FCRL3 MMP14 PECAM1 SHB IL1R1 CD83 NAIP C5AR1 LPCAT2 MRPL15 OCRL CD38 SCN9A DUSP1 MAMLD1 LSP1 MAS1 LGALS3 ANKRD1 CAMSAP2 NAV2 HSD11B1 CHST10 NDRG2 IL12B TNFSF14 ADAMTS14 LILRA2 QPCT PLEKHO2 LOXL2 HLA-DQA2 ARHGAP10 HSPA1A CACNA1C MOV10 ASAP2 NFIA CMTM6 SLC24A4 CTSS CD33 PDGFA SEMA3C SMAD6 LACC1 PTPRO ST3GAL6 CCR2 BATF3 SKAP2 SPI1 LAD1 VSTM4 ATG4C IFIT5 GZMK SPTSSA AVPI1 BAIAP2 MYCL MERTK SLAMF8 LILRB1 FSCN1 CYBRD1 OSCAR KMO SDF2L1 IFI30 RSPH3 SERINC2 MSRA TYROBP SERPINF1 ACOT13 CPNE5 VDR ST6GALNAC1 TM6SF1 PHACTR1 SLC31A2 NFIX CCL4 LST1 MTHFD1L IDO1 XCL2 PPM1N OPN3 DST CTTNBP2 ENG NPC2 BCAR3 HBB GRINA ALPK1 RNF207 S100A8 DTNA KIAA0930 FAR1 SOAT1 SRD5A3 CSTA PAPSS1 CD82 TIPE2 DOCK5 LGALS9 TCEAL4 HDGF ESPL1 FAM20C GNAQ RNF144B CD180 CD302 TP53I3 CARD6 RAPH1 SIRPB2 RAP1GAP CA2 TMEM176B KCNJ2 APOBEC3G BHLHE41 CD9 DUSP5 GPR35 NPTX1 PLA2G4C SLC41A2 SMAD1 FUCA2 BRI3 PIM2 ZEB2 NR1H3 CYP24A1 CEBPA WNT2B ADGRB1 SGMS2 DMD FERMT3 NIPAL1 DAPK1 APOL1 LYL1 SIRPA DSE HCAR3 FLT1 HDAC9 FLT3LG COTL1 RORB TNFRSF12A LIF AKR1A1 GNAI2 RHOC CDHR1 CXCL1 DMXL2 LTBP2 FBLN7 FUOM PAK1 ZNF385A MT1F COXFA4L3 PEA15 PTPRF RAB37 TLR3 AIM2 SLC7A5 KLF7 ACSM3 LOXHD1 SEMA3A PCTP NANOS1 NPR1 GAPT ZNF703 CD1C DIAPH2 CREG1 PLBD2 MKNK1 MITF ADAM28 RTN4RL2 ANKRD33B FGFBP2 GCNT1 SOX4 CLMB KIF13A TRIQK LDLRAD3 TBC1D30 CDH23 RGS12 APOBEC3H SPACA6 SYNPO TRIM2 PCSK6 IL18 CREBL2 NT5DC2 PRAM1 LAMP3 NCR3LG1 HK2 UACA PNPO IDH1 CXCL16 RFX8 CPAMD8 C19orf38 ITGA2B PRR11 RTP4 TBXAS1 ITGA1 BLNK MYO7A CLIC2 METTL1 HSD3B7 WNT5A CXCL2 CDCP1 RHBDD2 MGAT5B HLA-DPA1 ZNF710 FAM111B KLF4 CPQ SAMD10 TMTC1 FPGT CD101 BLVRB HLX IRF4 SORBS1 PADI2 LDLR LILRB2 ACVRL1 RASL10A DDR1 KCTD15 TNFSF13B GPAT3 PIK3C2B GAA SLC67A1 STAT2 RASD1 HLA-DOB NAV1 ATP6V0A1 MOB1B ANKRD50 TIFAB OCSTAMP HAMP ITGAX STAB1 SLAMF7 CD300A DOCK3 MMP7 ZFYVE16 PAX8 SMARCD3 AFF2 MARCKSL1 MFAP3L SGPL1 CSF2RA ERFL COL19A1 C1orf162 HMG20B NEK6 LRRK2 MOB3B BACE1 TMEM144 MEX3B SNCA SAT1 RNF213 HSPA1B RCBTB2 BCL3 ALAS1 HAUS4 PITPNM2 IL1RAP DPYSL2 NDFIP2 CX3CR1 AKAP12 AK5 CDC42EP1 TGFA SAMD4A ANXA2 GBP4 FAM167A SYNPO2 GOLIM4 P2RX5 DPEP2 SACK1G RPP25 SERPINI1 PODN IL1RN SOCS1 PAPLN ARHGEF11 SLC2A5 TPCN1 FCER1G CTIF OAF CCDC170 SNX30 AK4 CLIP2 TUBB6 MAPK13 JDP2 STAG3 DPP4 WDR91 NEFH PLA2G15 LRRK1 DERL3 ZBTB47 HERC6 EMP1 ZNF608 DHCR24 EGR3 ZNF185 MYO15B CD36 STX11 NECTIN2 CAMK1 MET WDFY3 EIF2AK2 GCA CXCL3 GPX1 PFKFB4 CEMIP PDZD2 PYCARD HTRA4 DHRS9 CTSH CFP PLXNA1 ADGRE3 PLEKHG3 PTAFR GRAMD4 MMP9 S100A12 NCEH1 CLEC5A BACC1 TMSB10 FSD1L DCLRE1B ASCL2 SEPTIN10 P2RX7 RGS1 SLC22A4 UPB1 CCSER1 CIMAP1B SOCS3 LILRB4 MX1 RASGRP4 TBC1D2 TMEM45B WDR17 NFE2L3 HLA-DPB1 FRMD4B DRC2 XYLT1 TK2 PPP1R26 SELENOP ACTA2 COL6A3 LPAR1 KCNN4 KCNK12 TRIM22 GPM6A VASP LAIR1 PTX3 NID2 FAM114A1 CD80 CTTN ARAP3 MRC1 WNT5B DTX4 NCF4 JADE3 LOC124903372 RPS6KA2 ZNF804A ARHGEF17 GRAMD1C PSME2 ENPP2 ABCA1 MREG CSF1 CD109 MTHFD2 RASA4 GBP2 DAB2 MKI67 MFSD2A SH3BP2 SOCS2 LGALS2 EDN1 SLC43A2 ELOVL6 GADD45A FILIP1L TMEM176A CR1 SLC29A3 LRRC2 SLC2A6 IL1A RASSF4 NSMF GCSAML DUSP6 KIAA1671 MGLL TUBA1B PTPRE APOBEC3F SLC2A9 SPR SIGLEC14 C2CD2 SLC49A3 NXPH4 PKIA GPX4 CLDN23 C11orf21 SASH1 S100A11 CCL2 MPP1 PMEPA1 DKK3 CCDC112 NFKB2 GAB2 CLEC4D PXN TMEM255A TMEM164 ITGB3 CPPED1 LIN7A LYZ PALLD BHLHE40 TSPO EPS8 PTGFRN OLR1 MRPL12 CLEC6A CD40 CHST15 PIK3IP1 HMGN5 GNA15 GBP5 PTGR1 ISG15 KCNE3 TPMT WARS1 TASL MYO1E RGCC MARVELD1 CMKLR1 DAAM1 TGM2 TLE1 PRXL2B MEFV FOSL1 STARD8 IRF8 ADAM9 REPS2 HCAR2 RASAL1 PIK3R5 FUCA1 FGL2 IFNGR1 CDA BTBD19 EPAS1 RAB33A TLR8 NUAK1 CCL24 PAQR4 PLAU FOXRED2 SHTN1 FPR3 PAPSS2 ETS2 SLCO5A1 CAPG ITIH1 ABCC3 ARMC9 SLC7A8 CPNE7 WDR31 UBXN11 SLCO4A1 CARMIL3 IPMK PDGFRB TMEM140 OSBPL5 SIGLEC9 PLXNC1 SLC31A1 UBE2E2 GNG5 SLC30A1 SLC27A3 SLC8A1 IER3 CRISPLD2 TNFAIP3 MAML3 TYMS RIPOR3 CENPV LMTK1 USP18 CCL1 CTSD ENTPD7 ADAMDEC1 RAB39A PNPLA1 NINJ1 SULF2 SLC43A3 MYBL2 DLG4 IFIT3 ADI1 PLB1 FCRL1 BAHCC1 CRYBG3 TNIP3 S1PR3 SP110 NHSL3 GSDME TNFSF15 SNX24 AIF1 FGD4
